Paper: PMC6362483
Gene lists read by software from the paper's tables and supplementary files (Rummagene). Names were converted to human gene symbols, whatever the organism studied; row order is not kept.

Column: SCI2019-9704945.nxml--Unnamed_0
Caption: The list of primers used is presented in **Table 1**  List of primers for pluripotency and germ layer differentiationPluripotencyNANOGLIN28SOX2REX1DPPA4NODALTDGFbTERT3GDF3EctodermTUBB3NEFHMesodermBMP4Brachyury (T)EndodermAFPSOX17GAPDH
Genes (12): AFP, BMP4, DPPA4, GAPDH, GDF3, LIN28A, NANOG, NEFH, NODAL, SOX17, SOX2, TUBB3
